Paper: PMC7217970
Source: Rummagene, which extracts columns of genes from supplementary tables. Genes are given as human symbols even where the study used another organism, and not in the table's order.

Column: 41398_2020_817_MOESM2_ESM.xlsx-Supplementary_Table_3-Supplementary_Table_3_-_Genes_significantly_associated_with_schizophrenia_shared_with_at_least_one_other_psychiatric_disorder
Caption: 456 genes were associated with schizophrenia below the Bonferroni threshold (P < 2.7 × **1**)  Supplemental Tables 1-8
Genes (67): BAG4, BCL11B, BORCS7, CACNA1C, CILP2, CLP1, COG8, CTNND1, DCC, DDHD2, FGFR1, FOXO6, GATAD2A, GLT8D1, GMIP, GNL3, GSDME, HAPLN4, HYI, ITIH1, ITIH4, KDM4A, LETM2, LSM1, MAU2, MED8, MSRA, MUSTN1, NDUFA13, NEK4, NIP7, NMB, NSD3, NTM, PBRM1, PCLO, PLEKHO1, PLPP5, PTPRF, RBKS, SEC11A, SEMA6D, SFMBT1, SNAP91, SNTB2, SORCS3, SPCS1, ST3GAL3, STIMATE, STIMATE-MUSTN1, SUGP1, SZT2, TCF4, TERF2, TM6SF2, TMX2, TRANK1, TRMT61A, TSSK6, VPS45, WDR73, WNT3, YJEFN3, YPEL4, ZDHHC5, ZFYVE21, ZNF592

Column: 41398_2020_Article_817.nxml--Gene_symbol
Caption: Bonferroni correction in the schizophrenia GWAS and at least one additional psychiatric GWAS (Table **1**)  The top ten most significantly associated schizophrenia genes by MAGMA which were also significant after multiple-testing correction in at least one other psychiatric disorder testedCACNA1CTCF4C10orf32ZFYVE21SNAP91BCL11BGATAD2AFGFR1SFMBT1MSRA
Genes (10): BCL11B, BORCS7, CACNA1C, FGFR1, GATAD2A, MSRA, SFMBT1, SNAP91, TCF4, ZFYVE21
